Paper: PMC7334489
Source: Rummagene, which extracts columns of genes from supplementary tables. Genes are given as human symbols even where the study used another organism, and not in the table's order.

Column: pnas.1918862117.sd01.xlsx-SCZ_BrainVar_2014-only-ensembl_id
Genes (75): AGBL3, ALDH8A1, ARL17B, BTN3A2, C4A, CCDC122, CCDC15, CD46, CDT1, CENPM, CENPU, CERS5, CHRNA5, CRLF3, DDHD2, DNAJC5G, EARS2, EPB42, FAHD1, FTSJ3, GOLGA6L10, GOLGA6L9, GSDME, H2BC3, HLA-C, HLA-DMA, HLA-DMB, HLA-DQB1, HLA-DRB1, JPT1, KANSL1, KIF6, LASP1NB, LINC02210-CRHR1, LRRC37A, LRRC37A2, LRTM2, LY6G5C, MAPDA, METTL21A, METTL2B, MMEL1, NMB, NMRAL1, OBSL1, OVGP1, PAX8, PRIMPOL, PTPN12, RPGRIP1L, SLC25A24, SLC5A6, SLC5A7, SLCO4C1, SMDT1, SNX19, SRR, STRC, TEFM, TOP3B, TSTD2, TTC23, TXNRD3, VSIG10, WBP2NL, XPNPEP3, YBEY, ZNF100, ZNF208, ZNF214, ZNF429, ZNF493, ZNF738, ZSCAN23, ZSCAN31

Column: pnas.1918862117.sd01.xlsx-SCZ_BrainVar_2014-only-gene_symbol
Genes (75): AGBL3, ALDH8A1, ARL17B, BTN3A2, C4A, CCDC122, CCDC15, CD46, CDT1, CENPM, CENPU, CERS5, CHRNA5, CRLF3, CYP2D7, DDHD2, DNAJC5G, EARS2, EPB42, FAHD1, FTSJ3, GOLGA6L10, GOLGA6L9, GSDME, H2BC3, HLA-C, HLA-DMA, HLA-DMB, HLA-DQB1, HLA-DRB1, JPT1, KANSL1, KIF6, LASP1NB, LRRC37A, LRRC37A2, LRTM2, LY6G5C, MAPDA, METTL21A, METTL2B, MMEL1, NMB, NMRAL1, OBSL1, OVGP1, PAX8, PRIMPOL, PTPN12, RPGRIP1L, SLC25A24, SLC5A6, SLC5A7, SLCO4C1, SMDT1, SNX19, SRR, STRC, TEFM, TOP3B, TSTD2, TTC23, TXNRD3, VSIG10, WBP2NL, XPNPEP3, YBEY, ZNF100, ZNF208, ZNF214, ZNF429, ZNF493, ZNF738, ZSCAN23, ZSCAN31

Column: pnas.1918862117.sd01.xlsx-SCZ_BrainVar_all_2018-ensembl_id
Genes (224): ACY3, ADAM22, AGBL3, AHI1, AIFM2, AKAP11, ANKRD36, ANKRD36B, ANKRD44, ARHGAP26, ARHGEF10, ARL17B, ARVCF, ASCC1, ASPHD1, ATF7IP2, ATG10, ATP8B4, BAK1, BASP1, BATF3, BFSP2, BTN2A1, BTN3A1, BTN3A2, BTNL2, C15orf40, C4A, CALCR, CAPN10, CAPN8, CAPN9, CASP7, CCDC122, CCDC25, CCDC28A, CCDC87, CD2BP2, CD40, CD46, CDT1, CELSR1, CENPM, CENPU, CERS5, CFAP58, CHD1L, CHD5, CHRDL2, CHRNA5, CLEC2A, CNMD, CORO1A, CRLF3, CTSO, CWF19L1, CYP2D6, CYP46A1, CYP7B1, DAB1, DAZAP2, DCAKD, DDHD2, DDT, DDTL, DHX35, DIRAS2, DMGDH, DRG1, EFCAB5, EFHB, ELAC2, ENDOG, EP300, EPB42, ERAP2, ESRRB, EXT2, FGFR4, FYRD1, GDAP1L1, GHITM, GLB1L2, GLDN, GMEB2, GNB2, GOLGA6L10, GOLGA6L9, GPC1, GPM6A, GSTO2, GSTT2B, H2BC3, HLA-A, HLA-C, HLA-DMA, HLA-DMB, HLA-DQB1, HLA-DRB1, HLA-DRB5, HSPA12A, IAH1, IBTK, ILKAP, INPP5B, ISCU, JAKMIP1, KANSL1, LAT2, LINC02210-CRHR1, LRRC37A, LRRC37A2, LRTM2, LY6G5C, MAEL, MAPDA, MED28, METTL21A, MMEL1, MRPL45, MRPS18C, MTRF1L, MYH10, NAGA, NBAS, NCEH1, NDUFA2, NMB, NMRAL1, NMRK1, NPIPB2, NUDCD1, NXPE2, PABPC1L, PCDHB10, PCDHB11, PCDHB12, PIGB, PIWIL2, PLA2G12B, PLAAT5, PNMT, POLE, POLE3, PPP2R3C, PRB2, PRIMPOL, PRPF4, PRSS55, PSORS1C1, PTGIS, RAB11FIP4, RANBP1, RBM4, RCBTB1, RECQL, RFWD3, RGPD8, RHEBL1, RNASEL, RNF103-CHMP3, RNPEPL1, RP1L1, RPGRIP1L, RPL36AL, RPS23, SAMD3, SAXO2, SCN7A, SERPINC1, SLC25A24, SLC35G2, SLC39A7, SLC43A1, SLC5A1, SLC5A6, SLC68A1, SLCO4C1, SMDT1, SMIM15, SMOC1, SMTN, SNORC, SNX19, SRA1, SRR, STARD7, STOX1, STRC, SYNJ2, SYT5, TAF5, TAS1R3, TDRD6, TEFM, TEX10, THAP7, TLCD3B, TMC5, TOP3B, TRMT61B, TTC14, TUG1, TYW5, UROS, VSIG10, WBP2NL, WDR31, XPNPEP3, ZBTB25, ZCWPW2, ZFP28, ZNF232, ZNF233, ZNF322, ZNF391, ZNF429, ZNF607, ZNF679, ZNF738, ZNF804A, ZNG1A, ZSCAN23, ZSCAN31

Column: pnas.1918862117.sd01.xlsx-SCZ_BrainVar_all_2018-gene_symbol
Genes (223): ACY3, ADAM22, AGBL3, AHI1, AIFM2, AKAP11, ANKRD36, ANKRD36B, ANKRD44, ARHGAP26, ARHGEF10, ARL17B, ARVCF, ASCC1, ASPHD1, ATF7IP2, ATG10, ATP8B4, BAK1, BASP1, BATF3, BFSP2, BTN2A1, BTN3A1, BTN3A2, BTNL2, C4A, CALCR, CAPN10, CAPN8, CAPN9, CASP7, CCDC122, CCDC25, CCDC28A, CCDC87, CD2BP2, CD40, CD46, CDT1, CELSR1, CENPM, CENPU, CERS5, CFAP58, CHD1L, CHD5, CHRDL2, CHRNA5, CLEC2A, CNMD, CORO1A, CRLF3, CTSO, CWF19L1, CYP2D6, CYP2D7, CYP46A1, CYP7B1, DAB1, DAZAP2, DCAKD, DDHD2, DDT, DDTL, DHX35, DIRAS2, DMGDH, DRG1, EFCAB5, EFHB, ELAC2, ENDOG, EP300, EPB42, ERAP2, ESRRB, EXT2, FGFR4, FYRD1, GDAP1L1, GHITM, GLB1L2, GLDN, GMEB2, GNB2, GOLGA6L10, GOLGA6L9, GPC1, GPM6A, GSTO2, GSTT2B, H2BC3, HLA-A, HLA-C, HLA-DMA, HLA-DMB, HLA-DQB1, HLA-DRB1, HLA-DRB5, HSPA12A, IAH1, IBTK, ILKAP, INPP5B, ISCU, JAKMIP1, KANSL1, LAT2, LRRC37A, LRRC37A2, LRTM2, LY6G5C, MAEL, MAPDA, MED28, METTL21A, MMEL1, MRPL45, MRPS18C, MTRF1L, MYH10, NAGA, NBAS, NCEH1, NDUFA2, NMB, NMRAL1, NMRK1, NUDCD1, NXPE2, PABPC1L, PCDHB10, PCDHB11, PCDHB12, PIGB, PIWIL2, PLA2G12B, PLAAT5, PMS2, PNMT, POLE, POLE3, PPP2R3C, PRB2, PRIMPOL, PRPF4, PRSS55, PSORS1C1, PTGIS, RAB11FIP4, RANBP1, RBM4, RCBTB1, RECQL, RFWD3, RGPD8, RHEBL1, RNASEL, RNF103-CHMP3, RNPEPL1, RP1L1, RPGRIP1L, RPL36AL, RPS23, SAMD3, SAXO2, SCN7A, SERPINC1, SLC25A24, SLC35G2, SLC39A7, SLC43A1, SLC5A1, SLC5A6, SLC68A1, SLCO4C1, SMDT1, SMIM15, SMOC1, SMTN, SNX19, SOX7, SRA1, SRR, STARD7, STOX1, STRC, SYNJ2, SYT5, TAF5, TAS1R3, TDRD6, TEFM, TEX10, THAP7, TLCD3B, TMC5, TOP3B, TRMT61B, TTC14, TUG1, TYW5, UROS, VSIG10, WBP2NL, WDR31, XPNPEP3, ZBTB25, ZCWPW2, ZFP28, ZNF232, ZNF233, ZNF322, ZNF391, ZNF429, ZNF607, ZNF679, ZNF738, ZNF804A, ZNG1A, ZSCAN23, ZSCAN31

Column: pnas.1918862117.sd01.xlsx-SCZ_GTEx-gene_symbol
Genes (13): AS3MT, BTN1A1, DCLK3, DDAH2, EP300, ITIH4, MAD1L1, MRM2, MUSTN1, OR2B8, PRSS16, TRANK1, ZSCAN12

Column: pnas.1918862117.sd01.xlsx-BMI_GTEx-gene_symbol
Genes (650): AARS1, ABCA3, ABHD12, ACD, ACE, ACP2, ACSS1, ACTN1, ACTR3C, ACVR2B, ADAMTSL4, ADARB1, ADCY3, ADPGK, AFF1, AGAP5, AGBL4, AGBL5, AHI1, AK9, ALKBH3, ALKBH5, ANAPC4, ANGPTL2, ANKDD1B, ANKIB1, ANKK1, ANKS1B, ANKS6, AP1M1, ARG1, ARHGAP42, ARHGEF25, ARHGEF26, ARL14EP, ARL3, ARL5C, ARLN, ARMC12, ARPC3, AS3MT, ASB18, ASB4, ASNSD1, ATG13, ATP2B1, ATP5MC2, ATP5MF, ATP5MK, ATP8B3, ATP9A, B3GNT9, B4GALNT1, BACE2, BAG5, BAK1, BARX1, BBS4, BCDIN3D, BCKDK, BCL7C, BCS1L, BDNF, BEND7, BHLHE41, BLTP3A, BNIPL, BST2, BTBD2, C16orf86, C1QTNF4, C1orf216, C3orf38, CACNB1, CADPS2, CALCRL, CALN1, CAMKK2, CAMKV, CAMTA2, CARF, CCDC116, CCDC17, CCDC171, CCDC181, CCDC47, CCDC92, CCNB1IP1, CCNE1, CCNT2, CD302, CD59, CDC37L1, CDHR1, CDK5RAP3, CELF1, CELF4, CENPK, CENPO, CEP120, CEP85L, CERT1, CHMP3, CHMP6, CILP2, CISD2, CKB, CLBA1, CLDN10, CLEC17A, CLEC18A, CLEC18C, CLN3, CNOT9, CNTRL, COA8, COBLL1, COG4, COL16A1, COLQ, COP1, COPB1, COPZ2, CPNE4, CPSF4, CRB2, CRIM1, CRLF1, CSF1, CSK, CTNNA1, CTNNB1, CTSW, CXCR6, CYB561D2, CYB5R2, CYP1A1, DARS1, DCAF7, DCPH1, DCUN1D4, DDX42, DDX59, DENND1A, DENND1B, DEUP1, DHODH, DHRS11, DHX36, DIDO1, DKK3, DMWD, DNAH10, DNAJB4, DNAJC12, DNAJC3, DNASE1, DOC2A, DPEP2, DPP8, DPYSL4, DRC9, DRG2, DUSP6, DYNLT5, EDN3, EIF3C, EML4, ENKD1, ENO1, ENTPD6, EPHA5, ERBB4, ETS2, EXOC3, EXOG, EYA2, FAIM2, FAM114A2, FAM162B, FAM3B, FARP1, FBXL18, FEM1B, FERMT2, FEZ2, FIBP, FIGNL1, FKBP2, FLT3, FNBP4, FOXE3, FOXO3, FPR3, FRMD4A, FTO, FTSJ3, FUBP1, FYCO1, GALNT10, GBE1, GBF1, GCH1, GCN1, GCNT4, GDPD3, GGNBP2, GID8, GIPC2, GLDN, GLT8D1, GLYCTK, GMPPA, GMPPB, GNAI3, GNAT2, GNGT2, GP1BA, GPC6, GPN2, GPN3, GPR61, GPR75, GPRC5B, GRIA2, GRID1, GRIN3A, GSAP, HAAO, HCRTR1, HMBS, HOXB3, HOXB4, HS6ST3, HSD17B12, HSD3B7, HTR1F, HYAL1, HYAL3, HYPK, IFT27, IFT80, IGF1R, IGF2BP1, IGF2BP2, IL37, ILRUN, INAFM2, INCA1, INO80E, INVS, IP6K3, IQCK, ITGB6, ITIH4, ITPKA, ITPR1, ITPRIPL2, JAKMIP3, KALRN, KANSL1L, KAT8, KCNG1, KCNJ12, KCNK3, KCNRG, KCNS1, KCTD13, KCTD15, KIAA0408, KIF21B, KLC1, KLF16, KLHL26, KNOP1, KPNA5, L3MBTL3, LACTBL1, LAMC1, LAMC2, LAT, LDHAL6B, LEMD2, LFNG, LGR6, LGSN, LHCGR, LHFPL3, LIMD2, LINGO2, LMAN1L, LMOD1, LMX1B, LRIT2, LRP1B, LRRC1, LRRC45, LRRC46, LRRC61, LRRC7, LRRTM2, LSMEM2, LTK, LTO1, LY75, LYSMD1, MADD, MAMSTR, MAN1A2, MANBA, MAP2K5, MAP3K3, MAP4, MAP6D1, MAPDA, MAPK3, MARK3, MCM6, MCM9, MED24, MEN1, MIS12, MMEL1, MMP17, MON1A, MPI, MRPS21, MRPS22, MST1R, MTCH2, MTIF3, MUSTN1, MXD3, MYO15A, MYO19, MYO5A, MYO9A, MYOM3, N4BP2L2, NAALAD2, NCKAP5L, NCOA7, NDUFAF1, NDUFAF8, NECTIN2, NEGR1, NEK4, NEK6, NEU3, NFATC2IP, NFATC3, NINL, NME8, NOC3L, NOMO1, NPAS4, NPC1, NPC1L1, NPHP4, NPIPB9, NPRL2, NPTX1, NR1H3, NRBF2, NRBP2, NRIP1, NRXN2, NSUN2, NT5C2, NT5DC2, NTAN1, NTM, NTN5, NUCKS1, NUDCD3, NUDT16, NUDT6, NUGGC, OPRL1, ORMDL1, ORMDL3, OSBPL7, OTOF, OTUD7A, OXER1, PACRG, PAM16, PAQR4, PARP9, PCDH17, PCNX2, PCSK1, PDS5B, PDZK1IP1, PDZRN4, PEF1, PGAM5, PGPEP1, PI4K2B, PIGW, PIK3C3, PLA2G15, PLCB3, PLCD4, PLPP6, PLPPR1, PM20D1, PMS1, PMS2, POC5, POFUT4, POLI, POLK, POLR1D, POLR1G, POLR2F, POM121C, PPFIA2, PPIL2, PPIL6, PPL, PPM1N, PPP2R3C, PRDM11, PRDX5, PRMT6, PRMT7, PRR15L, PRSS53, PRSS8, PRUNE2, PRXL2B, PSMB7, PSMC3, PSMG4, PSORS1C1, PTGR2, PTRHD1, QRICH1, RAB15, RAB29, RABEP1, RAC1, RAC3, RACGAP1, RAD9B, RALGAPA2, RANBP17, RAPSN, RARRES2, RASA2, RBBP5, RBM6, RCAN2, REPIN1, RGS17, RGS19, RHBDD1, RITA1, RMC1, RMND1, ROGDI, RPAP1, RPP25, RPS6KA5, RRAGD, RRAS2, RRN3, RSPH4A, RTN2, SACK1B, SAE1, SAMD5, SANBR, SBK1, SCAMP2, SCARB2, SCG3, SCN2A, SCN5A, SCRN2, SEC11A, SEC16B, SEC22A, SENP8, SEPTIN12, SF3B1, SFMBT1, SFT2D2, SGCB, SGF29, SH2B1, SH3BGRL2, SH3YL1, SHISA4, SHISA5, SHMT1, SHTN1, SIL1, SKOR1, SLC22A3, SLC25A27, SLC25A51, SLC26A9, SLC27A4, SLC35F6, SLC37A3, SLC39A13, SLC39A8, SLC41A1, SLC44A1, SLC44A4, SLC48A1, SLC52A1, SLC60A1, SLC68A1, SLC7A6, SLC9B1, SLF2, SLX4, SMARCD2, SMCO4, SMG6, SMIM22, SMPD2, SMPD3, SMPDL3B, SNRPC, SNRPD2, SNU13, SNX32, SOX11, SP1, SPATA6L, SPHKAP, SPNS1, SPRYD7, SPTBN5, SRD5A1, SREBF1, SSBP3, STIMATE, STK33, STRADA, STRBP, STX17, STX1B, STX4, STYX, SULT1A1, SULT1A2, SUOX, TAOK2, TARS2, TBC1D3G, TBCE, TBCK, TBX15, TBX19, TBX6, TDRD6, TEAD1, TENT4A, TESMIN, TEX29, TFAP2B, THSD7B, THUMPD3, TIPIN, TLCD3B, TM6SF2, TMEM163, TMEM18, TMEM219, TMEM245, TMEM263, TMEM52, TMEM60, TMTC4, TNFRSF12A, TNFRSF25, TOM1L2, TOP3B, TPGS2, TRAFD1, TRIM13, TRIM35, TRIM66, TRIM73, TRIP11, TRIP6, TRMT61A, TSSK6, TTC12, TTC34, TTC8, TUBA1C, TUFM, TYRO3, UBE2Q2, UBE2R2, UBE3C, UBN1, UBQLN4, ULK3, UNC79, UQCC2, URM1, USP30, USP37, VCL, VKORC1, VPS11, VPS29, WBP1L, WDPCP, WFDC12, WNT8A, WWP2, XRRA1, XYLB, YJEFN3, YPEL3, YTHDC2, YY1, ZBTB20, ZBTB7B, ZCCHC4, ZDHHC4, ZNF12, ZNF142, ZNF143, ZNF197, ZNF211, ZNF283, ZNF316, ZNF333, ZNF408, ZNF501, ZNF502, ZNF605, ZNF609, ZNF646, ZNF654, ZNF664, ZNF668, ZNF746, ZNHIT3, ZRANB1, ZRANB3
